Paper: PMC3915133
Gene lists read by software from the paper's tables and supplementary files (Rummagene). Names were converted to human gene symbols, whatever the organism studied; row order is not kept.

Column: bjc2013774x4.xls-Tabelle1-Supplementary_Table_S1_Primers
Caption: Click here for additional data file
Genes (9): VCAN, TNC, CHST15, FN1, CDH11, NPNT, GAPDH, AMIGO2, TNIK

Column: bjc2013774x6.xls-Лист1-Unnamed_2
Caption: Click here for additional data file
Genes (1512): ALDOC, SYT5, FN1, TSHZ1, CDH1, RDM1, PRKCH, XDH, ZNF527, TAOK1, PNPLA4, TBL1X, POU5F1, MAPKBP1, TGFB2, POGLUT2, IDO1, WDR91, PTPRF, DCTN3, ENPP5, ELF5, MYO1E, LIMS3, LRP8, RNF135, VEGFC, ZNF248, ZFX, C12orf75, GALNT12, DOCK3, ARRDC4, NFKBIZ, N4BP2L2, HLA-DMB, OTOGL, IRS1, ZDHHC20, CARHSP1, GLB1L, MFSD1, CLDN3, NR6A1, SLC35F3, VLDLR, HOXD10, ATP11C, GAREM1, MOV10, CPM, SSH2, SLC22A23, TSPAN2, FRK, ODAD4, TM4SF4, H4C13, SOX17, ZFAND6, CADPS2, ALDH1A1, TSPAN4, PDE4A, ZNF442, DAPK2, SH3BP2, G0S2, ABHD11, PTPN3, PEG10, ARMCX6, GOLM2, GTF2IRD1, ERAL1, TRNP1, PARP16, POTEB, TMOD1, PDE9A, GABRG3, LMO3, NLK, STARD9, SNX33, GDF5, LTBP4, ARHGEF39, PKN1, PTGER2, FSTL1, SHROOM3, NCOR2, KLF3, MINDY2, ZNF462, SPECC1L, CHST6, COL5A2, ANTXR2, IRF2BPL, KCTD1, ZMYM5, P2RX7, CDADC1, C19orf18, LAYN, CD2AP, PDGFRL, PRR5L, SIPA1L3, KIF12, CT47A1, DDX52, MSL1, FGF18, SEMA3B, GDA, POU5F1B, SLC27A3, PTPRD, TCN2, MYEOV, LEF1, B3GLCT, ANKRD13A, SH3BP5, SIN3A, WDR27, RAPGEF5, PLPP2, CFAP20DC, BDH1, ZNF134, IDH2, PON2, VGLL3, NAXD, TKT, PICK1, FBLN7, MTHFD1L, MYRF, RGMB, KCNJ15, ATXN7, AIG1, PDIA5, FLOT2, MAP3K15, ANXA4, SORD, FRRS1, FAH, KIF5C, ELF3, KALRN, SGK1, ITGB1BP2, CACNA2D3, PDCD6IP, IGFN1, C1S, TMEM45B, SDK1, NUAK2, PCID2, TNF, ZBED4, KCNIP3, RNF185, GRB7, MTMR8, GPR157, ITGB8, PKP2, TMEM139, IL32, SGPP2, COL6A3, BHLHE41, MYPN, TCIM, DNAH5, CGNL1, ITGA3, TUBGCP6, PNMA2, RIN2, PLCB1, ZDHHC1, SIGLEC15, LMO7, TPCN1, SLC7A5, PRAME, SULT1A3, HDDC3, SEPTIN6, SLC2A1, GOSR1, LMTK2, SACS, SHE, TMEM74B, NID2, SEMA4B, HDHD5, GTF2IRD2B, CUEDC1, EZR, MAPKAPK3, TFPT, TBC1D3H, AMIGO2, SLC9A2, FAM171A2, BIRC3, H3C12, MYO18A, KAZN, MAN1A1, ECI1, FAT2, SLC47A1, MCAM, GRIN2B, SLC27A2, CERK, MDN1, JUP, ARGLU1, ADAMTS6, CIB1, CREB5, NAPA, GUCD1, HS1BP3, APCDD1L, SAA2, ZNF827, VGLL4, SKP2, ANKS6, FERMT1, AKAP11, TOX2, ZNF785, RAB36, SECISBP2L, CNOT11, HKDC1, ADAMTSL3, AGR2, PSG4, FAM149A, EPAS1, ISYNA1, PFKFB2, PLCB4, CDH16, TMEM219, ZNF385D, C9orf78, KCNK5, LRIG1, RYBP, DPP4, USP31, PLAA, AKR1C3, TNRC6B, CYB5A, QRFPR, CACNB1, ICOSLG, CYP4F11, SPG11, ARRB1, IFITM2, LONRF2, FSTL5, PDZK1IP1, PSMB8, CDC16, SDC1, ADAMTS1, PPP1R3B, SLC44A3, KSR1, SLC37A4, SLC17A1, QPRT, CABLES1, CCDC134, NCALD, CCL2, UGT2B10, POLR3H, DLGAP1, SETD7, LGR4, BCR, PDGFC, BMP6, ESR1, PATJ, VMA12, ZNF439, ABCA12, WNT5A, CCN1, INTS6, HK2, MET, KLHDC8B, TBX2, EP300, MFAP2, HOXB9, GMPR, RNASE10, RBM48, MEIS1, ADAMTS5, TMC5, NEDD9, SH3TC2, ANKRD6, CKAP2, FXYD2, SPTBN1, STARD13, CBX6, RBBP8, LAMC1, BCL2L1, GNG4, PLAG1, CLIC6, COPZ2, CLDN10, RAB39B, DYNC1I1, MAGI1, HOXB3, HOXC6, LSR, LITAF, TFCP2L1, ANP32A, H1-0, EOGT, KMT5A, DRC10, LHFPL6, IGFBP7, ZNF699, SARAF, PBX2, S100A2, HMGA2, DPF3, SORCS2, HAPLN4, TNFRSF11B, AZIN1, UGT2B7, CMTM4, PPP1R1A, AFF3, CORO6, GJD4, STOX2, PRR5, F11R, TWIST1, NF2, ESYT3, ACSL5, TNFAIP1, KCTD14, SLCO4A1, BOC, BAIAP3, VAV1, SAMD9L, TNNI2, MGA, TRIB2, ACSS3, CEMIP, ITSN2, MBOAT1, MYLIP, LIN52, TP53I3, GK, FRAS1, AKR1B1, WDR35, MSH5, ZBED2, MAMLD1, SHQ1, AP1B1, DNAH7, PLEKHA1, ATP13A3, KRT18, GCNT3, BIVM, PCDH18, TIMD4, HOXB4, TOX, KANK1, ZNF688, RAP2A, SKA3, RNF215, MBP, RAB31, SUGT1, HSPH1, EID3, TIPARP, APOL2, HAUS6, PALLD, RNF6, DENND4C, PLS3, CALD1, MUC16, TUBG1, RASA4, CLDN16, ELF1, TBC1D3G, C2orf15, ADAMTS9, NECTIN1, PACSIN2, SLC46A1, MECOM, CYBRD1, SLC16A7, HLA-DPA1, CARS2, TYMS, SPRED1, CA12, RUBCNL, NXN, PSMG3, NAP1L3, PLPP3, PLLP, TGM2, SPAG17, SLC19A3, PLEKHA7, TRIOBP, BAIAP2L1, C4orf36, ETV5, TM9SF2, SMARCB1, CEMIP2, ADSS1, MYD88, TPP2, SYT14, SDC2, CDH17, LSAMP, YPEL1, DEPP1, ZNF609, ASS1, SFXN1, AMPH, HOXD11, KLHL14, ATG4A, FOXK2, FGD4, RCCD1, TBC1D9B, PPFIBP2, SPG7, ADSL, MICAL2, ABHD2, UVSSA, CDH6, PTPRS, NRSN2, P4HTM, RESF1, CDPF1, TAS2R3, GPR156, PSG7, USP9X, GPR161, SAMD5, MEIOC, EXOSC8, ITGB4, RBP1, RTN4IP1, ACSF3, HEXIM1, MTMR10, ACP6, CXCR4, TBC1D2, PES1, SRPX, XPR1, PLEKHH1, TPK1, USH1C, IL18R1, UCKL1, ERLIN1, POU4F1, OAZ2, SH3RF3, ABITRAM, NUDT17, MGAT4A, KCNJ5, OGDHL, MFAP3L, MKNK2, FRMD4B, CES4A, WDR72, ZNF354B, TANC1, ST14, PCED1B, GABBR1, SLPI, TSKU, XPO4, KCNS3, SASH1, EEIG1, B3GNT5, PIK3R1, ALG12, MYO5C, PIK3C2B, PLK3, TRIM29, CDKN2C, NUDT15, ASRGL1, UACA, MPC1, CCDC174, PCDHB11, NAP1L5, BMP2K, MYRIP, SULT1C2, PTPRJ, IFI30, PHLDB2, TTLL12, HLF, DUSP3, GSR, RND2, TPD52L1, ZNRF1, TP53I11, CHD2, STAC, SERPINA6, TLE1, RB1, WWTR1, PDZD8, FAM13A, PCDHB8, TMEM51, PRKAA2, SPAG5, SLC4A11, RGS17, TMEM9, GSE1, GALE, LEMD2, ELK3, CRKL, CT47A10, NME4, AGAP1, ARSD, SYT16, SMC6, CRYM, PAQR5, SQOR, PITPNC1, USP12, TANGO6, PTGR2, DPYSL3, CPSF3, BTBD16, PLEKHG2, ADM, RAB11FIP4, CTSE, MLLT11, HOXA2, BICD1, SELENOS, TRIM16, BABAM2, MYO19, NIBAN1, TM2D3, MYEF2, ROR1, MMP16, NPAS2, RXFP1, IARS2, CALHM5, NUP50, DCUN1D2, MRAP2, CLDN7, HHIPL1, HYAL2, RFFL, LIMCH1, AKT3, CLTCL1, TMEM171, FITM1, PLA2G7, GGA1, PDE4D, NPC1, CACNA2D2, RHPN2, FAM162B, SLC8B1, CA2, PFKFB4, MMP7, CDKL2, TFAP2A, LRATD2, AFDN, DHRS3, ITPR3, MGAT5, IL18, THPO, MRAS, IER5L, TMEM37, PRDX2, BICC1, LEMD1, VPS13C, RSPH1, HYI, TNFRSF9, TCEAL8, NEK8, CAMK2D, PLAAT2, UFM1, EPHA10, SYNE2, FBXL3, CAND2, TLE4, EYA4, DNAJC21, KIAA1143, BAMBI, TM4SF18, MVP, RNF111, TNFRSF19, NIPAL2, SLC25A38, TSPYL5, FAM222B, OGA, MFHAS1, FZD7, NXPE3, FGF12, SOX4, ZNF717, SYT11, MATK, NUAK1, MCM5, SLC60A2, GLMP, PPP1R1B, SYNGR1, DAPK1, SMAD9, TGFA, HOOK2, TBC1D3F, SLC8A1, TESMIN, RUNX2, RNF144A, SLC2A4RG, CASP10, COL3A1, BST2, PELI2, FIGN, ALG11, NUP210, PRKAB1, ZNF592, RSKR, SPCS3, TC2N, NRG4, EFCAB13, CLGN, ZNF257, ANKRD18A, RHEX, NIPSNAP1, LMF1, GJC1, EDIL3, RPAP1, PDE4DIP, IL27RA, FLNC, ZFP2, IDO2, ACAA2, CGB7, UGT1A1, IL17RD, ITGA2, NOS1, CYP4X1, WDR45B, RPL21, RAP1A, EGLN3, WNT7A, MYO5B, FBXW10B, GSS, ANGPTL4, RBMS3, ABLIM1, DGKH, ETV4, AASS, COQ9, KIF15, ANKRD30B, PLEKHA6, TTLL1, KTN1, GDF15, PEX26, KLHL22, KCNK1, LNX2, DNAJC3, EEA1, TEX2, B4GALT7, GRN, PATZ1, ADAM10, TPBG, ANKRD16, PIERCE1, VSTM4, TBC1D1, TSPAN14, CPA4, DTNB, MCAT, UNC13D, HYDIN, ZHX1, PLCL2, RAPGEF3, TNIP1, CNNM3, SPP1, PSG3, SLC22A2, WDR73, SLC51B, PRSS3, WDR54, ZNF556, MAP1LC3C, MLST8, SNX29, CDK8, CPEB1, ST6GAL1, CA9, PIP4K2B, CCIN, FHOD3, MYO9A, PLCH1, OR52E8, ADAP2, SPECC1, DNAAF19, OXTR, RASGEF1B, FILIP1L, TECRL, GAS2L3, MAP7, EEF1AKMT1, ETFDH, SPOCK1, PAFAH1B3, DDAH2, ADAM12, FOXP2, SUCLG2, HOMER1, ITGAV, SCYL2, PCDHB15, ABCC8, PLEKHG1, BACE1, HOXB5, CYRIA, THSD4, ABHD13, KRT15, DLG3, GALNT14, ITGA7, WWC1, ANK3, JOSD1, CCDC40, LAMB3, H2AC21, ZDHHC3, ZEB2, LY6K, SLC6A12, VCAN, KLHL36, MICAL3, FAM107B, PRR14L, CELSR2, JAM2, ATP5MK, POLDIP3, MCC, ZC3H12A, EVI2B, CRABP2, DSEL, MPI, SYNJ1, AK8, MAP3K5, IBTK, GRIP1, ITGB3, RFTN1, DPYD, MAST1, CDK6, C3, RPS6KA1, NSRP1, ACAT2, PER2, STAT5B, L1CAM, SHANK2, NSUN7, ZDHHC8, ADCY3, CDA, CLDN1, HSPA2, CELSR1, OSBPL6, NFE2L3, ARHGEF37, FGD6, SERPINA1, NNT, ASB5, CYP4V2, COCH, PAX9, ZSCAN2, SLC25A37, PPM1H, OR52E6, IGFBP3, PADI2, ACOT2, FAP, DENND11, ALG5, WDFY2, FYB2, ZNF486, GCOM1, UBXN11, VAMP8, SLC5A3, TLCD1, SMG1, FGFR4, PGPEP1, KLHL13, NT5DC3, EFNB2, ALOX5, PCBD1, MATN1, EIPR1, P3H2, SLC22A3, WDR25, SLITRK1, ZNF726, LMBRD2, BAZ1A, ARRDC1, RASGEF1A, DDX41, NLGN1, NLRX1, STAT2, HDAC11, ASAP2, ANGPTL1, PLD1, TMSB15B, MCTP1, TAF1D, UNC119, SEC14L4, PTPN6, CATSPERB, STAG3, PCDH9, PKD2, ZNF365, CLMB, KCNK6, GLIPR2, TRIM66, NALCN, PFN4, CARMIL1, TBC1D4, PPP6R2, BACE2, LIPC, AREG, IHO1, RBM26, LIN7A, HES1, MAL, ARMC7, BCAM, ERBB2, STK36, RNF144B, KLF11, C1RL, SMAD3, BTN3A2, APOL1, SMPDL3B, MAP2K1, OLFM2, RASSF2, AS3MT, TTLL7, TSPAN18, SACK1B, PISD, MTHFR, ADAP1, ARNT2, VAV3, PLCG2, PHF11, EHF, RBKS, HS3ST3A1, NFKBIE, QNG1, SHC2, MFGE8, RAB3B, TBC1D8, DDX10, OR2J3, PCTP, GRB14, DUSP22, SLC48A1, KCTD13, RNPEP, TM6SF2, PARD6B, PRICKLE1, ANKRD18B, PTPRE, SH3RF2, PCSK5, PLEKHS1, CHRD, HTR1D, DNM2, ATP2B4, HMOX1, CCDC198, ZMYND10, ABHD15, SCIN, KYNU, CEP15, TBC1D22A, NFKBID, PADI3, CFAP54, ANXA6, BLTP3A, GUCY1B1, HIP1, THNSL2, CENPO, HAPLN3, ADGRG1, AGBL2, NUFIP2, MED4, GEM, ABCA3, ZNF608, LY96, NOSTRIN, HOXB8, EIF3D, ME3, TNFAIP3, BLTP2, ATP6V0A1, SPATA12, SLC60A1, ALDH2, PSG11, SLC44A5, SNUPN, MT1E, PCGF2, TPST2, PSG9, ZSCAN32, SGK2, DDX1, F3, ZNF208, L3MBTL4, FOXRED2, GPHN, SLC2A14, OSTF1, PLEKHG3, LIPG, OXCT1, COL1A2, SYT12, FZD5, FAM174B, PCDHB16, DMXL2, MAP3K7CL, LAPTM5, FNDC1, RBM47, TRAPPC2L, RNF157, ZMAT1, SDR42E1, HOXB6, PSG5, CDC25B, SLC14A1, KRT7, MAP2K5, GCNT1, IVNS1ABP, TEAD2, ERO1A, DDIT4, POTEC, CTSH, ACBD4, COBLL1, CLMN, RABL2A, SMARCE1, NPR2, CD99, DNAAF1, RIPK4, CAMSAP3, RUNDC3B, NTN4, ZNF106, MPHOSPH8, BCL2L13, CDK18, C20orf96, SAA4, H1-5, JCAD, ZC3H13, SLC1A1, RCBTB1, MPZL2, EBF3, PDLIM5, ZSWIM6, KIF5A, RASEF, PCDHGC5, MYL9, RDH10, TLE6, SERINC5, PRKN, ZKSCAN2, AFAP1L1, DMKN, PIK3R3, PFKFB3, EFNB1, CHRNA3, USP18, CABIN1, RAPGEFL1, PXDN, MAP6, PAPLN, TTC28, SLC35E3, MACF1, OR52N5, DNAJB4, NAGLU, BCO1, CACHD1, DHRS2, GRAMD2B, POPDC3, B3GALT5, ADGRF1, UBXN10, WDR59, IGF1R, TFRC, PRTG, JMJD7-PLA2G4B, CP, MUC1, LRBA, ABCC1, ARHGEF3, ZNF354C, TMEM18, GAL3ST1, RNASEH1, KPNA3, MFAP5, CNN2, DHRS13, LASP1, AGMAT, FBXO32, COL6A1, COG7, SELENOO, GPI, SLTM, DDIT4L, ZNF532, ENPP2, HS6ST1, IGFBP2, SYBU, ARFGEF3, NMNAT2, MAP3K1, TMTC2, EREG, DSC3, PLXNB1, INSIG2, MTCL1, CCN6, CFD, NKIRAS1, ADAM17, CPNE2, SLC3A1, NGF, HERC4, PPP4R2, ELOA, SNAP25, CFI, HGD, ZSWIM5, NRIP3, IL7, DCDC2, DEPTOR, SEMA3D, GYG2, CRLF3, NLGN4X, RASGRF2, PHETA2, AK7, LRRN4, GBP5, POTED, CSGALNACT1, DOCK4, WNT2, TTC39A, GRID1, HAS3, ACSM3, PSAT1, ARID5B, CLCN7, CDKAL1, GOLGA6L9, EDNRA, PRAG1, PML, LAMA5, SNAI2, TSPAN15, MIF4GD, ERBB4, TOM1L2, ARSG, SEMA4D, CCDC88C, AKR1C2, CHST15, TGFBR2, ARHGEF28, NPEPL1, MARVELD1, SUPT6H, DIS3, CARD10, CD177, PLCD3, STC1, ARHGEF10L, KIAA1958, STAT3, MXD1, USP40, REV3L, IFT122, HPS4, SPRY1, KATNIP, PAPSS2, KRT8, PECR, RAET1L, NEK6, UBP1, ID2, TSPAN33, WNT7B, ALCAM, CDC42EP4, RCBTB2, FAM50B, APBB1IP, PLAAT4, NCOA7, CPS1, PC, ANKS1B, TSPAN1, SHANK3, CCNJL, MIF, CLTC, HIF1A, GCC2, TNFRSF11A, AMPD3, IREB2, NIPA1, PADI1, FOS, OR52N1, STARD3, NBPF4, UCHL3, IKZF3, LAMA3, TRIM21, ATAT1, ARL4C, IGSF1, PAX8, RAP1GAP, NF1, PHF12, USP4, SERPINH1, CCDC80, VPS33B, MRPL48, SULF2, NHSL1, ANKRD13B, FAM43A, RHOBTB3, DUSP6, DPRX, USP3, MXRA7, LUZP2, SV2A, ARHGAP24, FAM81A, IL6, APOBEC3F, DYNC2I1, C1QTNF6, RABL2B, GRAMD4, SLC17A3, NME5, ZNF431, GNE, RAB29, STN1, AXL, SFRP1, ADGRG2, RHOF, NCEH1, HAVCR1, ZNF441, GTF2IRD2, H1-1, SPRY4, SCPEP1, PTCH1, MALT1, RASSF6, MAN2A2, ARRDC3, IL1R2, TCF4, SLC6A16, TNFSF10, MTMR3, REPS2, KIAA1217, DPYSL5, RAB3D, KIAA0319, SLIT2, PREX2, MEIOB, EIF4ENIF1, CDH23, UBE2L3, CPD, PCSK6, ACOT1, MITF, XXYLT1, DHX58, SLC29A4, MCF2L2, SCGB2B2, SEL1L3, IFT54, CAMK2B, FBLN1, MAML2, NEO1, DHRS11, POLDIP2, ETV6, OSBPL11, EPHA2, MAL2, RNF212, RAD21L1, XG, NHSL2, PDLIM7, IGFBP6, ARSL, MPV17L, SMARCA2, CC2D2A, MAST4, ACOT4, TBC1D3, ARHGAP27, GDPGP1, HILPDA, NLRP1, CD40, BTN3A1, RCAN1, TMEM63B, SUSD5, ORAI1, KCNJ16, CYP1B1, CEBPD, SLC2A10, ACY1, PIK3CD, ROBO1, TNFRSF21, EFNA1, PSG1, SIMC1, PARP6, NBPF6, ATP1A1, AKAP13, ADPRH, HYCC1, ZNF385B, RBP4, MAB21L3, CAMK4, ITPKB, CLU, MEST, TRAF3IP2, PTGS1, RASAL1, SEMA3A, PLA1A, PDIA6, STRA8, ARAP2, RASGRP1, HSP90AA1, IMPA2, LAMB1, PODXL, LIG4, PLXNB2, COL12A1, STK32A, SLC7A11, ATP8B1, CYLD, LIPH, HNF1B, GIT1, ANKRD29, TCF25, CNTNAP3, KIAA1671

Column: bjc2013774x8.xls-Tabelle_S5-Supplementary_Table_S5_Genes_with_common_up-_or_downregulation_FC_2_0_in
Caption: Click here for additional data file
Genes (46): COL8A1, CNIH3, FRAS1, GLT8D2, GRAMD2B, GSN, CPE, ADAMTS12, ADHFE1, FADS2, PIEZO2, NIBAN1, EFHC1, FN1, DENND2A, CDKL2, VPS35L, LRATD2, AMIGO2, EPB41L4A, GFRA1, GPAM, EPAS1, CLYBL, DPYSL2, AARS1, CDH3, CAMK1D, CLGN, COMT, CBX5, DET1, TMEM255B, ARRDC4, ACTA2, FKBP7, ASNS, DNAAF9, DYSF, CLTCL1, CNTN1, CDH11, GAS6, ARHGEF6, EDIL3, DOK6

Column: bjc2013774x8.xls-Tabelle_S5-Unnamed_1
Caption: Click here for additional data file
Genes (46): PDPN, IFI44L, KCNIP3, LY75, NPNT, MSRB2, ITGB3, PLAT, ADGRL3, KAZN, MSR1, PTPRU, NIPAL2, PLXDC2, HSPG2, PDE1C, MOXD1, INSIG1, MR1, PDGFRL, PSTPIP2, LRRN4, PKIA, KIAA1217, GXYLT2, HACD1, P3H2, LINGO2, BTBD8, GULP1, MRC2, PHLDB2, MARCKS, L1CAM, LGR4, PDE5A, KRCC1, LOXL1, HMGCL, LRRC7, RCN3, PRICKLE1, KLF12, OLFML3, NTNG1, MAL2

Column: bjc2013774x8.xls-Tabelle_S5-Unnamed_2
Caption: Click here for additional data file
Genes (29): THSD4, TXNIP, TTLL1, TSPAN1, TMOD2, SNAI2, TRIM55, TUBA1A, STK32A, TNC, SLC25A1, CEMIP2, THRB, VLDLR, RGS12, SQOR, TNIK, TMEM154, SLCO3A1, SEMA5A, SLC7A11, ZMAT1, TBL1X, TMEFF2, SEMA3E, RNF144B, VCAN, SRR, SLC46A3

Column: bjc2013774x8.xls-Tabelle_S5-Unnamed_3
Caption: Click here for additional data file
Genes (33): SERPINB9, ZNF33B, CGAS, PTGES, NAV3, ZNF519, PURA, ORC1, BEX4, SIM1, ZNF404, IKZF3, ZNF607, NFATC2, ID1, PRMT3, ARHGDIB, SERPINB2, TGFBI, ZNF283, TAF4B, ZNF239, AKAP12, ADGRL2, MYPN, EBNA1BP2, HLA-DQB1, DAGLB, MARVELD2, ADAMTS6, FAM135A, KCNN4, HPDL
